Paper: PMC10831879
Gene lists read by software from the paper's tables and supplementary files (Rummagene). Names were converted to human gene symbols, whatever the organism studied; row order is not kept.

Column: mmc4.xlsx-Sheet1-Unnamed_1
Genes (33): ALOX15B, CHD3, CNTROB, CTC1, CYB5D1, EIF4A1, ENTREP3, FAM222B, FBXO47, FBXW9, GADD45GIP1, GON4L, KLF1, KRABD2, MPDU1, NDOR1, PIGS, POLR2A, PRDX2, RAD23A, RTBDN, SAT2, TCTA, TMEM102, TNFSF12, TRAPPC1, TRIR, VAMP2, WDR83, WDR83OS, ZBTB4, ZNF443, ZNF799
